Paper: PMC8440598
Gene lists read by software from the paper's tables and supplementary files (Rummagene). Names were converted to human gene symbols, whatever the organism studied; row order is not kept.

Column: 41431_2021_835_MOESM2_ESM.xlsx-ST1_Any_Evidence_Coloc-Gene_Protein; 41431_2021_835_MOESM2_ESM.xlsx-ST3_Power_main_results-Gene_Protein
Caption: the genes SUOX, ERBB3, IKZF4, RPS26, C8orf49, and ZFP36L2 (Figs. 2–3 and Supplementary Tables **1**)  Supplementary Tables
Genes (14): AOPEP, ARL14EP, BRD2, ERBB3, GDF11, IKZF4, NEIL2, RAD50, RCL1, RPS26, SUOX, TMEM123, ZC3H10, ZFP36L2

Column: 41431_2021_835_MOESM2_ESM.xlsx-ST4_Interaction_Coloc-Investigated_Gene_Protein
Caption: the genes SUOX, ERBB3, IKZF4, RPS26, C8orf49, and ZFP36L2 (Figs. 2–3 and Supplementary Tables **1**)  Supplementary Tables
Genes (89): ABRAXAS1, AGT, APBB1, ATM, ATR, ATRIP, BARD1, BLM, BRCA1, BRIP1, BTC, CDC37, CDK2, CGA, CHEK2, DCLRE1C, DIAPH1, DNA2, ERBB2, ERBB4, ERBIN, EREG, EXO1, EYA3, FEN1, FSHR, GRB2, GRB7, H2AX, H3-4, H4C11, H4C16, H4C3, H4C8, HBEGF, HERC2, HRAS, HSP90AA1, KAT5, KDM4A, KDM4B, KRAS, LIG3, MAPK8, MATK, MDC1, MEMO1, MRE11, NBN, NRAS, NRG1, NRG2, NRG4, NSD2, PARP1, PAXIP1, PIAS4, PIK3CA, PIK3R1, POLQ, PPP5C, PTK6, PTPN12, RBBP8, RHOA, RIF1, RMI1, RMI2, RNF168, RNF41, RNF8, RPA1, RPA2, RPA3, SHC1, SOS1, SRC, SUMO1, SUMO2, TOP3A, TP53BP1, UBE2I, UBE2N, UBE2V2, UIMC1, WRN, XRCC1, XRCC5, XRCC6
